Paper: PMC9345876
Source: Rummagene, which extracts columns of genes from supplementary tables. Genes are given as human symbols even where the study used another organism, and not in the table's order.

Column: 41597_2022_1597_MOESM4_ESM.xlsx-Supp_Table1_100genes_selection-Symbol
Caption: (M/S). We then compared the M/S ratios of rare to low-frequency variants (AF < 0.0**1**)  Supplementary Table 1
Genes (93): ABT1, ADAMTS19, ALKBH4, ANAPC5, ANKLE2, AP2M1, APLP1, ASH1L, BCAN, BCL9L, BPIFB4, C10orf88, CCDC30, CCT3, CD1B, CDK4, CDK5RAP3, CEP164, CLIC5, CNGB1, COG2, CYP1B1, DCX, EIF3H, EPB42, FABP2, FKBP8, FOXK2, FTH1, FUS, GABRD, GALNT17, GDI2, H3-3A, HDGFL1, IDO2, IRS4, JAK1, KIAA2013, LARP7, LIPE, LNP1, MAN2A2, MAP1S, MORF4L2, MSH6, MTR, NFKB1, NIBAN2, ODAD2, OLFML3, OR13A1, OR13F1, OR1M1, PAG1, PARD6G, PFN1, PIGT, PIK3R5, PSME3IP1, RAB18, RAD23B, RPL10, RPL13, RPL4, RPS16, RPS8, RUFY3, SEMA6C, SEMA6D, SEZ6, SH3PXD2A, SLC12A3, SLC22A10, SLC38A10, SLITRK5, STMN1, TAF1, TAS2R46, TDRD5, TFAP2E, THAP9, TMPRSS9, TOMM20, TRIM26, TRIM5, TUBA1C, VDAC2, WDR89, ZIC1, ZNF212, ZNF582, ZNF70
